Gene lists read by software from the paper's tables and supplementary files (Rummagene). Names were converted to human gene symbols, whatever the organism studied; row order is not kept.

Genes (6): CD19, CD27, CD38, GPR183, IL7R, PTGDR2
Column: v1.xml-Table_1-Target

Paper: PMC5378644
